Paper: PMC9537182
Gene lists read by software from the paper's tables and supplementary files (Rummagene). Names were converted to human gene symbols, whatever the organism studied; row order is not kept.

Column: 41467_2022_33429_MOESM6_ESM.xlsx-Figure_4-Human_Gene_Name
Caption: the importin affinity proxy, determined by cross-validated canonical correlation analysis (Fig. 4b, Supplementary Data **3**)  Supplementary Dataset 3
Genes (2276): PITPNA EDC4 CASP3 MISP COPG2 PPAT ELP1 MRE11 NOP56 ARAF SERPINB1 NOLC1 KNTC1 NDC1 PRPF8 ELP3 ACAA1 PSMD1 SPDL1 NDUFS6 COX4I2 SETD6 ARID1A GINS2 ELP5 BTF3L4 UGDH PSMB2 DHX37 RPN2 GSPT1 CAPN1 SLC37A4 TTC21B MTHFSD UBA5 BOLA2 ZNG1B RPL13 ARF1 SUCLA2 NASP EHD1 STAU2 NIF3L1 BZW1 FUCA1 NFS1 TMEM205 MCM6 SRP72 SELENBP1 CASP7 NUDT16 PRKDC AFG3L2 SCAMP2 HNRNPD CWC22 TSPO ESF1 TPP2 ARHGEF7 CUL9 FARSA PNKP TTF2 CDC16 MRPL27 SCFD2 DDX5 VPS13C METAP2 POLE UBAP2L SMARCC1 NKPD1 ABCF2 CDC37 TFIP11 PTPN11 STMN4 PSMC2 AHCTF1 DKC1 HMGB3 TACSTD2 SNX5 SEC23B ABCD3 USP10 SMARCAD1 GTSE1 PRPF6 MVK PURA SLC25A5 TTC5 SDHC ABCF3 UBE2C AMACR TIMELESS PSMD12 WDR70 GLB1 PDLIM5 G3BP1 NCAPG ELMO1 HCFC1 THYN1 EPB41L3 FANCD2 RPL34 VDAC2 ANXA5 CLPP OGDH VARS1 SF3A1 PHPT1 PGRMC2 SND1 ACOX2 RPS2 HERC4 POFUT3 CAP1 PPIF SAR1A NDRG2 RPL29 CLINT1 ELL2 TARBP2 CDK11B DPCD TFRC THAP4 MELK SNX1 PARK7 ACAD11 GNPDA1 EIF4EBP2 NUP98 FKBP10 ITPR1 CETN2 H1-8 HEBP1 HPCAL1 LSM6 PUS7 RAB9A ECD VPS11 HARS1 GPD1 TDRKH YBX2 EIF4A1 TUBB2B DCTN2 NCBP1 MTCL3 RAP1GDS1 PTER BRD3 HLCS PRORP GTPBP6 TPX2 MCM7 MRPL38 ACTR5 TUBGCP2 XRCC1 UBA2 RBM22 MOS SNRPD2 PABPN1 PMM2 NCLN HDGFL2 CPNE3 VPS25 POM121C VPS26B RUVBL2 TTLL12 AARS2 KIF4A CPD UCHL5 CTU2 HSPA4 RABGGTB RPL3L COX5B HSP90B1 C1QBP PYCR3 CHORDC1 ELOB PSMD9 GMPPB UBE3A GPI FKBP15 NACA SUGCT VCL UPK1B NAA50 MGST3 DNA2 MTDH SASS6 AMT CORO1C TXLNG ZC3H18 MRPL19 ACTR1A DNAJA2 ANKFY1 HMGA2 SERHL2 EIF2B3 RSU1 XAB2 MSRA COX7A2 LIG4 SUCLG2 BCAP31 NLE1 DDB1 OPA1 KDSR DHX35 HACL1 TSG101 PSMC5 ZNF770 RPL37A PFDN1 LDHB AURKA RAB2B UBE2G1 RPS3 PABPN1L FAM76B ARHGAP18 WBP2 PSMD2 CRY1 GNAL TOLLIP HSPA5 PLEC C19orf47 ARHGDIA HSPA2 VAPB NUP85 CTBP2 TARDBP TRMT2A CDK5RAP3 EML4 UROD DHX29 BIN1 TUBA1A UBE2K SETD3 RPLP0 PTBP3 ZWILCH NRDC ST13 SARS1 ARPC3 SIN3A MAP2K1 VRK1 FXR1 RAB15 CMTR1 APTX HGS ESPL1 STRAP C2orf76 DHRS7 CHCHD6 GSTA1 DNAJA1 EIF2B5 HNRNPA0 SRPK1 WIZ NHERF1 DCLRE1A PPP3R1 JPT1 MIF PHB2 RPL36 GCLC KATNB1 PHAX UBXN1 RPL31 ADAM10 PGGT1B CSTF2 STK24 TKTL2 RIOK3 TAF9 SNRNP70 TKT SF3A2 CDC73 XPNPEP1 REEP6 PACSIN2 PRKCD RPAP1 EEF1A1 CUL2 RPL36A SHMT2 CCDC124 KYAT3 ORC2 FEN1 SON ALOX15B AP3S1 DHX38 GABPA FIP1L1 BHMT ELP2 KHDRBS1 ANKRD45 GET4 CTNNBL1 AGPS MRPL37 MRPS5 PRDX4 DHODH SACM1L PURB ARIH2 PC UBE2D4 ETF1 SHOC2 EIF3F LNPEP TIPRL CCT5 EIF3CL WDR18 NUBP2 PACS1 COTL1 SRRM1 ARHGAP11A UBC EXOSC9 YKT6 REXO2 XPO7 CAPN2 MAPKBP1 MAP7D1 EIF3J PPIL2 COPZ1 DIAPH3 MAPRE2 KCTD14 GAPDH PCNA KIF5A LAP3 PGD APOOL TMEM263 DNAJC7 UBE2D2 FAH UBL5 SF3B4 PFDN5 PABPC4 EEF1D RAB2A PEPD RPLP2 LRRC40 IMPDH2 EIF4A3 MCM3 STMN1 PRMT9 CIAO3 NANS RPL15 CISD1 PSMD6 DNAJC2 SULT6B1 STAM2 DHX16 AP3M2 EMC1 G6PD ALOXE3 FANCI GALR2 NSRP1 NMT2 NT5DC1 ACADS SRSF3 PSMF1 PRMT5 HSPA8 CTPS1 ATP5MG RABEPK TUBGCP3 TBCC UBR2 PSMC3 SOD2 SSR4 TUFM GPKOW HEATR1 LONP1 HNRNPDL DHTKD1 MSH2 FSTL5 IMPA1 CTR9 RFC1 EIF3K PIN1 MRPL9 TM9SF2 EMC2 CAT AHNAK FKBP2 POLDIP2 GOT2 PLPBP CPOX EEA1 U2AF1 ANKRD17 RTN4 ACADL TMA16 GNL1 HELLS URM1 AKR1C3 UBR5 TM9SF4 DLAT GLRX ALB SALL4 METTL26 MTCH2 USP14 SNRPD1 GLRX3 AIMP1 USP47 CSNK1A1 ADH1B NDUFS1 SBDS GFM1 HTT ARPC1A CARM1 UROC1 VPS26A MAT2A REEP5 UBTF NPEPL1 CPNE8 POLR2J PDPK1 MTAP ACO2 ETFDH TLN2 NAMPT FAM162A HBZ AK2 ERMP1 FKBP3 PGLS KPNA6 PHB1 TRIM62 RTN1 EPCAM RPS27L POLR3E METAP1 MUS81 SH3GL1 AP2B1 RAB7A USP7 CYFIP1 ATPSCKMT ATP5MF CISD2 ALDOC SMARCA4 PPP1CC TOP2B CC2D1A CLNS1A GLRX5 TXN ADSL APOB MTHFD1L PODXL XPO1 RPL6 TARBP1 ATP6V0D1 RPS25 ALDH7A1 LPP TXNDC17 EIF3A DCTN1 LSM2 INTS1 H6PD DENR GLT8D1 SLC25A13 RIC8A SNRPD3 PGM3 GUK1 CYP2E1 TBCA SART3 TOMM40 PRKAR2A MCCC2 INTS9 TXNDC5 HSD17B10 NSFL1C HADH HMBS GSN ME2 FUS RAD23B LLGL1 ATL3 LMNA XPC PRIM1 GLOD4 RPL24 CPSF1 USP5 GANAB ANXA4 NUP43 APMAP ATP6V1C1 CSDE1 DLST DGCR8 UBLCP1 TSNAX HEBP2 LSM3 DNMT1 THOC6 MYL12B IDH1 NAA25 TCOF1 AARS1 DECR1 PWP1 IPO5 PPCS NOMO1 CHD7 ENDOU SCO1 RPL30 ALDOA PSMD14 TMED10 PDCD6IP ENY2 M6PR YWHAG KIF13B ACP1 GNPDA2 CYB5R1 GSTM1 TOMM70 PTGR3 SNRPA FRRS1 NUP88 SNX3 NMT1 ECI1 DVL3 CNOT1 LOC102724023 SYPL1 SRSF5 MANF CCT7 ALDH6A1 LSM12 COPS3 ZNF451 FBP1 ADSS2 AMDHD1 TIAM1 ATXN10 SMARCA5 WDR44 HYOU1 CAB39 PIGT RWDD1 KLC1 RRP9 UBE2N ARCN1 RDX CAPRIN1 DDAH1 HDAC10 ACO1 CAPN7 CLTC MESD PSMB6 HNRNPM FDXR RPA3 PAN2 DDX1 RPS7 BDH2 RPL23A PWP2 RPL32 EIF4B DARS1 NIT2 TRIP13 ADNP COXFA4 TMPO EIF4A2 PRDX5 SSX2IP NDUFA10 CSE1L ASF1A TAGLN2 SLC4A1AP RPS6 GPT2 TSC1 STT3B SSR1 UNC45A CUL4B CNN1 MYBBP1A ENO1 MYH14 SAMM50 ATP5F1C DDX20 PSMA7 EIF4ENIF1 MRPS11 SRSF1 CDC5L SRRT HAUS6 MRI1 RPL10 SMARCB1 SGTA DLD MRPL15 COPE EAF2 SMC4 IMPA2 MRPL39 CBR1 NSUN2 NSF RAPH1 NAP1L4 EIF3D MYO3B ATP6V1A PYGL ARHGEF5 EEF1G IDH3A RAB6A SMC2 NUP50 TYW1 IVD NUP214 AKR1C1 SNX9 NOP58 NDUFA9 CHURC1-FNTB UBQLN1 MRPL24 RPS8 POLR2A OSBP PHKB MCU NADSYN1 UCHL1 ORC4 NUTF2 OPLAH ZSWIM9 SCAMP3 SEPTIN8 BID FUBP1 SPCS2 TPK1 DHX36 CPSF3 ATP1A1 GEMIN4 CSTB RRM1 PDCD5 SF3B3 SUGT1 ORC3 PLIN3 EIF2B2 LACTB2 SEC23IP HNRNPL RPL11 EXOSC8 AKAP17A FAM114A1 PPM1G ALAD EFL1 KDM3B UBE2O RPL7 PPP2R5A TUBB4B RECQL DPP9 ZP4 PPIE UBXN7 TWF1 CAPZA2 NHEJ1 PAFAH1B1 JAG1 PPP3CA ABAT DCPH1 SLC25A3 CSNK2A2 ACTB ECHDC2 LDHA RPL17 P4HA1 PSMA6 OGFR NAGA GET3 RRM2 PPIB RPL8 SRSF2 RPSA MYO5A SEC24D LSM7 PFAS UNG NUP188 SUMF1 COPS5 NDUFS7 RAB1A RAP1A NCBP2 BANF1 AARSD1 ATP6V1G1 CUTA PPP2R5C INTS11 SERF2 ECT2 EIF4G2 SSB HSF1 MPC2 XRCC6 RPL38 OTUB1 LYPLA1 YWHAB UQCRQ HNRNPU CDC6 GLO1 TRIM69 HNRNPK ARIH1 PARP14 RPS5 DDX4 HSD17B12 KATNA1 UBN2 POLD2 NUP133 NDUFS8 NDRG3 BUB3 MRPL3 MYDGF SCYL1 VAC14 SLC25A11 SERPINB6 RPS15A FLAD1 HSD17B4 POLE2 IDH2 FUBP3 UGP2 PLIN2 CZIB RPL28 KDM1A WASL SRM S100A11 MYL6 ACSL3 AFDN CSNK2B ASH2L SAFB2 SHMT1 TNNC2 ARPC4 TYW5 NPM3 LTF TNPO1 DHX15 DYNLRB2 NHERF2 MCEE VPS28 VAMP8 UBAP2 DNPEP NEK9 XRN2 EEF2 RPL26 SEC13 FABP4 PPM1A DAPL1 DNAJC13 SMAD1 PA2G4 RCC2 UPB1 CDC42 PRTFDC1 GTF3A RPS15 UBE2V1 NUDC EXOSC7 DNAJB6 TRMT6 TIMM50 HPGDS TPRG1 PSMB4 EXOC5 WNK4 FMO5 ATP5IF1 ACAD10 SBNO1 NIPSNAP2 PPIL3 CS GBP1 BCL7A ANAPC1 DNM2 TBC1D24 ABCE1 RHEB LSM14B POLR2L RPL21 COPS8 EXOSC3 ZFYVE16 MSTO1 DPYD GIGYF2 TMX2 CYP2F1 RPL5 BKGD EIF2AK2 TUBB3 IMMT DTD1 PTCD3 KIF2C PSMA2 PITHD1 SNRNP200 PSMC6 CHAF1A MDH2 PARN DYNC2H1 HAT1 RAB12 GMPS POLR1B LIMS1 GAS2L2 NUP62 MOV10 HNRNPCL1 ACTN1 SH3GLB1 CLTCL1 NUP205 TLE1 SRPRB CTSC SDR39U1 PSMC4 KIF15 NDUFV2 SRSF6 MPP1 RPS27 FARSB COPS7B MOGS UBA1 EPPK1 LDLR WDR11 FKBP6 PRIM2 PBRM1 DDOST ALDH16A1 SRSF9 PCCB DBT VCP MMUT STAT3 CAPRIN2 DVL2 VPS26C PPP2R2D ACSL4 UBR4 RPE CD63 OSGEP AP1G1 HEXB PSMD11 OGDHL RBM14 SEPTIN6 NUP37 LRPPRC MRPL46 CHD3 DHX9 UBA6 ATP5F1D STUB1 ZNHIT6 PTRH2 WRAP53 RAB8A GLUD1 RPS10 PPP4R1 DICER1 PRPSAP2 TBC1D8B CCDC18 RECQL4 AQR RPAP3 HSDL2 BCAS2 FTCD ANXA11 KPNA3 PPP1CB NIPSNAP1 CLDN6 PI4K2B ZNF326 SLC25A20 YIPF1 RPS6KA6 DMGDH RFC4 ACTN4 CHRAC1 IWS1 HIBCH RPGRIP1L PPID RAB14 KIF11 BIRC5 PCMT1 XRCC5 LTA4H ATL2 ARL6IP5 COX15 MDN1 LRBA RTN3 KIF20A PITPNB QARS1 PLK1 ZSWIM3 PPIL1 IDE TRAPPC4 VDAC3 ATP12A ANP32B DYNLL2 BRAF CAB39L SFXN1 MYO9B UBE2L3 RFC5 DPH5 NRBP1 VWA5A PSAT1 ATP5MC2 PDCD4 NEMF EFTUD2 METTL13 ITLN2 NUP35 PDLIM1 RPL35A GLUL LIG3 ATP6V1D SH3BGRL3 EIF4E3 R3HCC1 YARS1 PPP2R2B CTSD MYL4 HADHB PPME1 LCMT1 RIDA BPHL TARS1 BAZ1A VPS16 RPL4 PAICS BTF3 BSN NQO1 GGPS1 CNN3 NUDT21 QDPR ISOC1 NAA15 ARPC5 TFAM ATAD2B ZFAND2B GTF2H4 UPK3A UBFD1 RPS3A TNPO2 TAX1BP1 ERCC2 AP3B1 GEMIN5 SCCPDH DNM3 GYS1 APRT OGA ARL2BP URGCP AP2M1 PIN4 TLN1 VPS35L TDRD6 YWHAZ GALE SLC27A6 SRPK2 TIA1 PRSS2 RPS16 ANAPC2 HPF1 DTYMK TTC1 CAPZB SERBP1 PSMA1 GSTA4 OS9 ACAD9 CANX ECI2 CBX3 AKR1C8 MYEF2 IMPDH1 LAMP1 GTPBP4 DDT PPP2CB PRPF40A CMPK1 RPL23 CFL1 NDUFB3 RPL3 PON2 CCT2 OR6M1 SOD1 GAR1 NAPA GCLM SEC24B UBE2E3 NDUFS3 SORD CRYZ LEO1 ATP2A2 DDX46 PSME3 RPL9 HDLBP EIF1AX PAXX ANXA3 SF3B1 TLE3 ECPAS MAP4K4 SF3A3 IKZF4 KHSRP GPALPP1 RAB11B HINT1 PSMA3 PRKRA HSPE1 H3-3A ZP2 NDUFS2 GCA PDHA1 WDFY1 MTA2 RPS6KB1 MRPL45 RAB5B P4HB BOP1 DPP4 NADK2 NUDCD1 AFG2A ARHGEF19 RPS4X GFPT1 SNRPA1 TNPO3 ZNF268 HABP4 UAP1L1 NR2C2AP TPI1 CLIP1 GALM EXOSC6 PAAF1 AGFG1 SNUPN COX6C AOX1 PRPS2 EIF5 SACS GAMT PRDX3 TUBA4A CLUH HECTD1 ENOSF1 SMNDC1 ACTR3 PRRC2C PRDX1 HMGB2 PFN1 ENAH TPM1 UMPS CRELD2 LGALS12 SLC25A10 POLR3B GPX4 TXNRD1 OSTF1 RNASEH1 ABRACL TGS1 AKT2 COPB2 DYNC1I2 TES HADHA ATXN2 RACK1 DPP3 PDIA6 COPB1 RAE1 GGT1 PCCA MADD ELAVL1 NAA16 YTHDF2 MARCKSL1 AP2A2 POGLUT3 EVL DBNL CSNK2A1 BMPR1A CAPNS1 EIF2D KPNB1 MTHFD1 RPS12 OSCP1 WDR4 UHRF1 PADI2 ORC1 GGA3 ASPSCR1 TJP1 FAU WASF3 ZYX WRNIP1 SEC31B PPA1 RPL22 GARS1 RPL27 PIEZO1 MRPS9 TUBA1B ACTL6A SNX2 RPS28 THOC3 ATP5F1B SNRPG TOP1 SPSB1 CPNE1 EIF4E BSG TMX3 BCCIP ERLIN2 PCK2 GMFB TBCD UFD1 CRAT SEC23A ATP5PD NAGK INCENP TBL1XR1 PDAP1 PITRM1 STX12 KIF22 CHMP3 TYMS RPTOR STOML2 GINS4 DCPS TALDO1 BICC1 SEC11A PSMA4 HIRA ZC3H15 RFC2 DPY30 THOC2 SNX12 ERCC6L CRKL SDHB EPRS1 THOC5 APAF1 MARS1 ECH1 PPP6R1 PSMD7 YWHAQ SQSTM1 CLK2 CKB FBXO17 CUL1 HNRNPR NUP93 DDX43 PAK3 ATP5PB ZAR1L RPS6KA3 RNF112 NUCLEOLIN RALA NDUFB5 MYLK ATP5F1A ANXA6 GSTT1 FLII UPF1 CHERP DBI HIBADH FBXW7 UPF2 UQCRC2 HIP1R UCHL3 XYLB FLNC GBE1 SYMPK NDUFS5 RBM17 MAPRE3 PPA2 RNASEH2B MAP1B ZC3H11A PIPOX EIF5B DPP8 GPX7 TTC27 NTAN1 MSN SIL1 FH AURKB PSMB1 NAA35 LIG1 MICOS13 TXNL1 CYCS UBE2I POLD3 EIF2B1 FLNA TSN MAN2C1 PSMD4 MYOF EML2 ECE1 RPL13A SPTBN1 CERT1 EIF3L DUT RAB13 MTREX PPOX HIC2 NONO FKBP1A COX6A1 SGO1 RHOB TUBB VAMP3 ACADVL STXBP2 WDR77 DPYSL2 TPT1 ACOX3 PPP2R1B CEP192 RNASEH2C H2AC1 NOL11 PHGDH TXNDC12 TLK1 CCT4 CDCA7 CDT1 WLS ALYREF TWF2 RTRAF PIK3R4 SUPT16H GAA GLDC TIAL1 HBS1L SEPTIN7 TBC1D9B OTUD4 MLEC OCA2 DDX3X UBE4B AP1M1 CPVL AKR1B1 GBP3 NUP54 L2HGDH CYP4B1 NUDT5 XRN1 COPS2 GSAP THUMPD3 NOMO2 MROH1 NCOA5 EIF3M IARS1 EMC4 GGA1 PPP2R2A ACTR2 RBP2 SMCHD1 TOE1 RPIA NECAP1 VBP1 EIF2B4 PSMB5 RPL18 PFKP FLNB FNTA AP1B1 CRK ESD ATP5PO PFDN6 SMARCAL1 TRUB1 PGM2 RBMX CARHSP1 MICU2 ACOT13 SET HNRNPAB AHSA1 RAB10 POLR2C GRHPR DUS3L PLEKHG2 DNAJC9 ARFGAP3 STIP1 AKR7A2 RPL37 PCID2 KTN1 COX5A SKIC8 RUFY1 ERO1B ADK PRKAR2B IST1 SEPTIN9 RPN1 MON2 CYB5A PRPF40B SNU13 MTR NDUFA13 DHDH LASP1 RFC3 PFDN2 DPF2 CUL5 UBE2M MOCS3 SIVA1 TXNDC9 PSMB3 RPAIN BLM FKBP4 DNAH9 NDUFA12 TMED4 ATP6V1E1 DNAJB1 ANLN FBL AKR1A1 NDUFA11 PSME1 PTGES3 YTHDF1 RPL35 LSM14A CALR KLHL12 RPL7A CAST GDI2 TUBB6 TAF15 NDUFB10 RPS21 WBP11 EIF2S3 DDX17 ACTA1 GBP6 CXADR ANXA7 POLR2B DDX39B NAXE GLMN TONSL SUPT5H RTCA CD9 ABHD14B CIAPIN1 MCM5 NDUFS4 IPO4 NUSAP1 TOM1 CPSF2 EIF3B DYNC1H1 MRPL14 CRNKL1 ATP6V1F MYL9 NSMAF ARHGAP35 MCTS1 TTK PDIA3 GMNN MARCKS DECR2 TRMT112 PTGR1 OAT SPR DCXR MACROD2 NEDD8 PPIH CHD4 STX4 RPA1 NDUFB11 EED CCT3 PRPS1 RUVBL1 VPS35 PAPOLG RBBP7 PSPC1 WDR1 MAP2K6 BROX SPG7 ZP3 MVP TTC39B HUWE1 PLS3 PRXL2B TCP1 COQ9 HSPH1 FAHD2A SCP2 MCCC1 MDH1 NDUFB9 SAE1 EEF1B2 TPD52L2 SVIL NBEA GBP2 DAP3 USP8 PPP6C PSME3IP1 PBDC1 DDX6 RAB18 SNX4 DCTD NUP153 PPP4R2 CSRP2 COQ6 CAPZA1 TMSB4X NPL CDCA8 MIEN1 PCBP2 MPI TACC3 RPL27A FMOD MAP4 RPS11 GNB1 RBM39 ANAPC7 PELO SNRPN COIL CAPN8 RPS14 PLOD3 BLMH GPN1 PDIA4 INTS4 CCDC93 RPL18A RPS9 PIP4K2C IPO8 LRRC47 THOP1 RPS20 EIF4G1 MYH9 RNMT PRPF3 GPS1 STRBP SNCG CAND1 FSCN1 ZNF638 PRMT1 ARMC9 PPP5C NUP58 CYB5R3 CD82 KCNAB2 MYO7B DYNLT1 PDCD11 RPS13 TUBA3C PRPF19 ZNF292 PSMD3 NME2 DBF4B RIF1 STARD10 NAA30 IPO7 MKRN1 USP9X MYCBP2 DRG2 ALDH3A2 SUCLG1 CTTN TOP3B OGT MAPK1 SKIC2 EIF6 NAP1L1 HPRT1 HSD17B6 KIFBP TMEM43 SEC22B PAIP1 PLK3 HNRNPH1 CPT2 SKIC3 ACAA2 TBC1D5 NCKIPSD ZMPSTE24 NAA40 FRG1 SPTAN1 ATIC WASHC2C NARS1 EIF3E CAD SCRN2 DOCK7 CLTB PLXNA4 SUMO2 TSLIG3A SMARCE1 MED20 ATP6V1B2 PPP1R7 GART PABPC1L SNRPB2 RTCB H2BC18 ATR PPP3CB GEMIN8 CASR GRSF1 EDF1 MYH11 ALDH2 CTSL SEPTIN11 ENOPH1 ALDH3B1 SUMO1 SLC25A4 PGAM2 MTBP APEX1 KDM4B RNF213 COQ3 PPIL4 RPS24 POLR1C PIWIL1 CLIC1 C5 SERPINA1 CCT6A PCM1 ATG7 CARS1 UAP1 IPO9 SH3BGRL DNAJB11 PSMD8 TRIM28 MTG2 G3BP2 NCAPD2 POLR3C HK2 PGK1 FIGNL1 H3C15 HID1 ETFA MPST CASP6 TCERG1 CCT8 SF3B2 ADRM1 PBK PCNP TP53I3 PPP1R12C EIF4H UGGT2 TRAFD1 TPR ACSL1 PSMB7 TTN HSP90AA1 EHD4 EHHADH PDHB CEP152 EIF2A TUBG1 PPP2CA UQCRC1 PUF60 RPS19 RPS23 PRC1 STXBP3 HAUS5 WDR91 CSK MARK2 EIF2S1 LRPAP1 IQGAP3 PRODH CENPE DEK ACAT2 NUP107 RABGGTA KIF5B AIFM1 CRYZL1 RBM25 PSMC1 GYG1 ERO1A LARS1 PRDX6 CNPY2 RAB5C CNOT10 ANXA1 PRXL2A COPS6 CORO7 MRPL13 COPA RTN4IP1 UBQLN4 BPNT1 LARP1 ACADSB CDK13 WFS1 RNASEH2A RASA1 EXOC4 THOC1 ARF4 WDR36 SERPINI1 GPX1 STK31 WEE2 TJP2 PABPC1 ASCC3 ADH5 CHCHD3 CDK7 CYRIA TBCCD1 SFPQ TFG TDP1 DTX3L NDUFV1 ETFB SUB1 TTC16 GALK2 TNIK RPL14 RPL12 PAK2 CDV3 ACAT1 GNPAT MCM2 EML1 HMGB1 LYPLA2 MYCBP PDIA5 IDH3B THG1L ACLY PARP1 CCAR1 VDAC1 GOT1 DDX23 PDHX NPM1 CFAP45 DDI2 PYM1 EEF1A2 RAB5A CKAP5 HSPD1 CFAP20 MCM4 AKR1B10 TUBA8 DHX57 ZNRD2 SSBP1 GATAD2A CYRIB SRI TRMT44 SEH1L PISD EIF3G NAE1 CDK1 EIF5A BAG6 YWHAE ETHE1 TBCB AIMP2 AGK SYNCRIP SULT1A1 PNPO MCMBP OXSR1 PAF1 SEPTIN2 ALDH18A1 PCYOX1 ALG13 EEF1AKMT2 NCAPH LMAN2L ELAC2 CKAP2 ASL TRAP1 BYSL ARPC2 AP3D1 PPP2R1A RPS17 CNOT2 TRIM25 PTPN9 ARMC6 RAB3C PPM1B H2AX IFT27 POLD1 TJP3 ECHS1 CWF19L1 VAT1 SEC61A1 PLRG1 AGL NUP210 NPLOC4 MYO1B OLA1 CUL3 GSTO1 VPS33A VPS36 GLOD5 DLGAP5 LMAN1 GSTK1 HSP90AB1 GMDS ATP6V0A1 TYW2 REPS1 WDHD1 RPS18 ADPRH ISY1 DHRS7B ARL3 MAPRE1 GCN1 ATG3 FAM120C ILF3 USP4 DHRS12 HIRIP3 FMR1 MAD2L1 MTMR9 AHCY UPK1A PCLAF LUC7L3 EIF3I RPA2 PGM1 MSH6 ARL2 APPL1 AHCYL2 NUP155 ZCCHC3 NAT10 IGF2BP3 ALDH9A1 MAGOH COPG1 LSM8 PANK4 VLDLR ATP1A3 DDX19A GPN2 PKM EIF2S2 DCTN4 DNM1L HDAC1 U2AF2 CCDC30 ALG8 ATP1B3 RARS1 PLCG1 DRG1 NPM2 AGPAT3 LUC7L2 RBP1 PICALM PFKM PARP10 FAM151B ATXN2L PLAA WRN PSMD10 FTH1 CYP2D6 GBF1 STT3A ABCF1 TMSB15A HSPA14 FOCAD EWSR1 PSME2 EIF4G3 CAP2 GDI1 KLHDC4 EIF3H MYG1 MYH10 ERP44 SIRT2 STEEP1 CAMK2B CALCOCO2 RNPEP OXCT1 LGALS3 ARL8B PPP2R5E CTBS TMX1 DYNC1LI1 SSRP1 NUDT19 NUBP1 VAMP2 SNRPF PSME4 HDGF RPL19 VPS4B CIT VTA1 KPNA2 TSC2 DHFR PRDX2 SMG1 CCDC9 CNDP2 CHAF1B NNT ATP6V1H FBP2 NBN HYPK RAD50 CIRBP RANGAP1 SAT2 PSMA5 CALM1 ATP2B1 DNM1 KNL1 POLA1 GPHN RNF113A SMC1A UBE2V2 DAD1 NMRAL1 RAB4B PLD3 DHRS11 NME4 VPS29 RHOA HNRNPA1 PRKCSH NAA10 PUDP HSPA9 WARS1 SERPINA3 CHML ATP5MK KARS1 TSSC4 ILF2 MT-ND5 ACADM HDAC2 AASS DAO CDH1 DCAF8 SLTM COPS4 HNRNPA2B1 MAST4 U2SURP PRKACB PREP PSMD13
